Source: Rummagene, which extracts columns of genes from supplementary tables. Genes are given as human symbols even where the study used another organism, and not in the table's order.

Genes (23): SPRY2, TMEM183A, ADAM9, PLXND1, SPAG5, TSPAN3, PANK4, MR1, B3GALNT2, PWP1, NRIP1, RUVBL2, SNX5, AGPAT5, SYS1, RAP1GDS1, ACAT2, MAP4K4, FAT1, UVRAG, DSC3, ADAMTS1, SH3TC1
Column: 41698_2024_531_MOESM1_ESM.pdf-0-Gene_Name

Paper: PMC10891127
